Paper: PMC10879183
Source: Rummagene, which extracts columns of genes from supplementary tables. Genes are given as human symbols even where the study used another organism, and not in the table's order.

Column: 43856_2024_444_MOESM2_ESM.pdf-1-0_8_1_2
Genes (6): FGFR2, FGFR4, FGFR1, PIM2, PIM1, FGFR3

Column: 43856_2024_444_MOESM2_ESM.pdf-2-Unnamed_10
Genes (8): PIM1, MTOR, FGFR2, PIM2, FGFR3, FGFR1, FGFR4, PIM3

Column: 43856_2024_444_MOESM2_ESM.pdf-3-S; 43856_2024_444_MOESM2_ESM.pdf-3-S_1
Genes (11): SRC, FGFR2, ABL1, FGFR4, ABL2, FGFR1, MTOR, FGFR3, PIM3, PIM2, PIM1

Column: 43856_2024_444_MOESM2_ESM.pdf-16-Unnamed_1
Genes (5): PIM2, PIM3, PIM1, S100A9, S100A8

Column: 43856_2024_444_MOESM4_ESM.xlsx-1_Identified_gene_set-symbol
Genes (210): PLK2, FYCO1, CTSC, P4HTM, SRPK1, PLA2G7, MX2, CACNA1D, ADGRB2, UTP14C, MLPH, GOLPH3L, ESR1, LZTFL1, FOXA1, AZGP1, PSMB9, LBP, IRS1, IGFBP4, MKKS, DEPDC1, ATF4, ZC3HAV1, GPD1L, ADAMDEC1, BTG3, MRTFB, IFT140, NAT1, TMEM115, ELF4, CTDSPL, PDXK, ELAPOR1, XPA, ACADSB, SCUBE2, HCCS, LRP8, TMSB10, PGR, MREG, RABEP1, RSAD2, VCAM1, SYT17, ANKRA2, SH3GLB2, TCTN1, CIRBP, DNAAF11, AR, SLAMF8, GLT8D1, CAMLG, ACTR3, LCN2, FBP1, TCEAL1, AMD1, DYSF, KPNA1, XPO6, PTTG1, MAPT, XBP1, N4BP1, VGLL1, HPN, MRPS27, CPA4, GATA3, KCMF1, PNPLA4, ATP5MC2, BLM, SIAH2, AIM2, NINJ1, TGFA, IDE, E2F3, KCNN4, NME5, TRIM29, EML4, ALG6, S100A9, CBFB, SLC39A6, TFEC, STAC, OAS2, S100A8, RUNX1, IFI30, SOD2, BBS4, EVL, MEAK7, ARNT2, IL6ST, RARRES1, PRKCA, PITPNC1, CCNE1, FOXC1, GTSE1, HSD17B4, FARP1, PADI2, CST3, ECI2, MYO10, SEMA3C, ITCH, CLSTN2, SERPINA3, CNOT1, NDUFA10, RHOF, BCL11A, CIT, UNC119B, ME2, KLHDC2, IMPDH2, LAMB2, GBP1, ZNF516, ABAT, CKLF, BIRC5, PIGH, NME3, TEX10, PFDN5, EHD1, CEBPB, IFIT3, LTBP3, SLPI, APOC1, ABCD3, MACIR, STX18, CA12, HERC5, ZNF302, NME7, RBM47, TBC1D9, DCPH1, SIRPA, DNAJC12, DNALI1, ZKSCAN1, ITPR1, MAN2B2, SLC7A6, AKAP9, ABLIM3, COQ4, DDX11, LRIG1, DNAJC16, PIGT, IVNS1ABP, SOX11, LAMP3, FABP7, MMP12, BBS1, HSPA2, TBX3, UPP1, GMPR2, PPP3R1, LRBA, CDC25B, ELOVL5, LETMD1, GZMB, PISD, BECN1, ATP1B3, VAV3, TTLL1, CXCL10, CORO1C, DEK, ADM, GALNS, KLK8, KYNU, SH3BP4, CENPA, KLK6, USP15, CCR1, H4C2, LAD1, KDM4B, FLNB, MYB, HHAT, TPBG, BCL2A1, CSTB

Column: 43856_2024_444_MOESM4_ESM.xlsx-2_Top_300_genes-Unnamed_7
Genes (288): SLC39A6, ESR1, IRX5, DCXR, PPP1R26, CYTIP, KRT19, HIRIP3, SNRNP35, MOAP1, CHMP6, TTC39A, MEGF8, ALG12, ANXA1, XAB2, SLC9A1, CLEC7A, NEBL, MPG, ANXA9, SRGN, AZGP1, RNF25, BCL2A1, ADIRF, TMEM121, JMJD7, MAPRE2, DZANK1, ATP13A2, CDS1, E4F1, ABAT, LAMA3, RABEP1, G6PC3, IL6ST, MYO1D, SCAMP4, COG7, HCFC1R1, CXCR4, CCDC106, FAM171A1, FCGR2C, NPRL2, PHKA1, WDR13, RAB25, TFF1, DLG5, PTMS, FKBP2, MX2, CD40, BTBD2, IL1R2, INPP5J, CTSS, SIL1, FAAH, RUVBL2, RASSF2, ZNF205, DYNC2I1, MLST8, ACADSB, IFI16, MNAT1, KDM4B, ANKEF1, COX6C, PTPRC, PIK3CD, AGR2, SDCBP, MRPS34, SERPINA5, TBC1D9, GOLPH3L, ELMO3, DACH1, IRAG2, PEX10, ECI1, ENPP1, PSAT1, MAGED2, ZNF446, LYN, GSTT1, FLNB, CERS2, EPN3, GSTZ1, TNFAIP3, CDC50B, S100A9, PTPN7, TOX3, TBL3, IFT140, SLC2A3, KLRB1, FBP1, SEMA3B, COQ4, HPN, CD2, SLC43A3, KCNK15, TCEA2, NPDC1, CD53, XYLT2, AFF3, EEF1A2, NPY1R, GAMT, ENTREP3, SYT17, RECK, IMPDH2, FPR3, NHERF1, MAST4, WAS, RARA, HSPB1, PIGN, CELSR1, SLC16A6, KIAA0319L, CASP1, ALOX5AP, KRT18, SOD2, LPXN, JUP, ITGA3, AR, PNPLA4, SLC44A4, TMEM62, LDHB, CD2BP2, PRRC2B, ACACA, FDXR, YBX1, AREG, TADA3, PLXNB1, TFF3, GPRC5A, DHX8, CDK5, EGFR, CSF2RB, RUBCNL, YJU2, LMO4, MS4A1, TLE4, S100A8, DNALI1, FASN, SELL, ZBED8, NAT1, TST, CA12, CAMK2N1, GREB1, NUDT2, SPINT1, YBX3, NDUFA7, TSPAN1, ZNF688, LBR, FAM110B, EMC9, HEMK2, IL1B, SLC4A2, SIGIRR, MZT2B, LYZ, SCUBE2, PGR, TBX3, POPDC3, FOXA1, RHOB, AP4M1, LMF1, CUEDC1, WIPF1, PTOV1, MAPT, PNKP, HCLS1, WNT4, UCHL1, BCL11A, IL2RG, AIM2, MZT2A, GATA3, CFLAR, GFRA1, ERBB3, PLAC8, EVI2A, TJP3, ANTKMT, CXCL8, BCAT2, PTDSS2, CCND1, LRIG1, GSTM3, ABLIM3, AP1G2, ABCA3, MSN, CIRBP, SPIB, PLAT, DGAT1, MLPH, DAPK1, GPRC5C, MAPK3, PLAAT3, IFT74, LCP1, SLC19A2, METRN, ECI2, NME3, TKFC, XBP1, ANO1, CERS4, LMAN2L, CCR7, BIN2, ZNF580, LTBP3, CTSC, CDC42BPB, IGFBP4, TECR, IRS1, SERPINA3, C3orf18, WASL, CD3D, TRPM4, CD151, CD48, RBM10, SH3GLB2, MST1, SMCO4, STK17A, SLC22A17, SCNN1A, PAFAH1B3, ADM, PCDH1, HSPA2, CCNA1, DNAJC12, CRIP1, CD83, FBXL15, ACTR3, FUT8, NVL, CELF2, EFHC1, EN1, SCCPDH, ATP9A

Column: 43856_2024_444_MOESM4_ESM.xlsx-2_Top_300_genes-Unnamed_16
Genes (294): EFHC1, DYSF, CRYAB, MICALL1, CPA4, GSTA1, PGBD5, SH3BGRL, ANXA9, MAOA, WDR19, CP, MEAK7, KRT5, FOXC1, SFN, KDM4B, PAN2, CPB1, GABRE, CACNA1D, RASA1, C1GALT1, DSC3, LTBP3, SH3GLB2, MDFI, RHOB, ARNT2, LPIN1, H1-2, DACH1, SYBU, IFT140, SYNM, UGCG, CDC50B, FOXA1, P2RX4, TMSB15A, DOK5, ART3, TBC1D9, UNC119B, VGLL1, STAC, CDC20, ABLIM3, KLK8, KRT23, KRT17, DMXL1, PRKCA, HOXB2, CYB5A, KRT16, GLI3, SLC34A2, KIF20A, VAV3, SLPI, SIAH2, GALNT7, KCNN4, OGFRL1, CYP2B6, ZNF500, MINDY1, TFF3, BRD3OS, BID, GRB7, RTN1, UGDH, KLK5, MREG, GMDS, NME3, RETREG1, EGFR, PIGT, NINJ1, SLC7A5, CALB2, HHAT, LAMTOR3, ABCD3, BBS1, CCNE1, IFT46, SECTM1, ELF5, PHACTR2, KLK6, DLGAP5, MYO10, TLE3, CDKN1B, IRS1, KIF13B, CSAD, CERS6, MAB21L4, WDR83OS, CASD1, S100A7, PFKP, MMP1, DNAJC12, ANOS1, S100A8, TES, APOBEC3B, MKKS, GABBR2, MYG1, DCAF10, HPN, MALL, CHAC1, FBP1, IGF2BP2, LRBA, CYB5R2, SIRPA, ASS1, XBP1, TRPS1, GATA3, PTP4A2, DCLK1, GPX4, JPT1, CACNA2D2, MLPH, H2AZ2, COG2, EDN1, ADGRB2, NAT1, ANP32E, GMPS, HJURP, LAMP3, OCEL1, ACADSB, MRTFB, MID1, LZTFL1, ABCD1, SLC35E2B, SCUBE2, LAD1, BBOX1, GABRP, MUC16, SLC27A2, AP1AR, MZF1, KRT81, LETMD1, PI3, ELAPOR1, OLFM4, RRM2, KCTD3, POLI, ZNF750, COQ4, ZNF516, S100A9, PNPLA4, PDXK, SIDT1, DCPH1, TSPAN1, B3GNT3, INAVA, MACIR, LRIG1, CDH3, AGR2, TRIM29, WWP1, APPL2, CENPA, SLC5A6, FUCA1, ZNF395, CST3, CBX7, TTK, KLK10, HNRNPDL, SOX10, AGL, CIB2, SFRP1, PCSK6, B4GALT5, TFF1, MMP7, RBM47, IL6ST, METRN, KLHDC2, SERPINI1, CLIC3, BCL11A, H2AC6, SPCS1, EVL, TTLL4, DEFB1, CFAP69, CYB561D2, FERMT1, PISD, BIRC5, CYP4B1, ROGDI, FABP7, TMSB15B, P4HTM, HEBP1, PTPRT, CAPN6, FOLR1, PHGDH, PRKAR2B, WWTR1, EN1, TOGARAM1, NCAPH, SOX11, CALML5, EGFL6, RAI2, BUB1, SLC39A6, CHI3L1, MACROH2A2, PTX3, WFS1, SLC16A6, TTYH1, LCN2, PDE4A, PLCH1, TESMIN, ABAT, MAN2B2, ECI2, TBX3, PDGFD, CIRBP, ASAH1, PADI2, ACTR2, PLCG2, MELK, RARRES1, MED13L, BBS4, HSD17B4, PLEKHF2, PROM1, TGFA, ROPN1B, SEMA3B, CLSTN2, KLK7, MET, ANKRA2, QDPR, CELSR2, MYO5C, KRT6A, NBEA, E2F3, SLC6A14, DSC2, MPZL2, NXN, PSD3, TCTN1, DNALI1, KRT6B, KIF16B, CTSF, PPP1R3C, AGTR1, IGFBP2, TCEAL1

Column: 43856_2024_444_MOESM4_ESM.xlsx-2_Top_300_genes-Unnamed_25
Genes (300): CCN3, MCM6, PSMA7, PRIM1, CENPF, PSD3, QDPR, SHMT2, SAC3D1, DNMT3B, CCN5, ITGBL1, CKAP5, RIBC2, ENY2, RAD54L, SORBS2, IL6ST, MTFR1, LAPTM4B, TXNIP, PLSCR4, CIRBP, RACGAP1, CHAF1B, NEIL3, LAMA2, CCT6A, EIF2S2, LMNB1, PLAT, DCN, POLE2, MARS1, OGN, DDX39A, ZNF395, LOXL1, PRAME, CILP, RBMS3, TDG, NME5, RAD51, MCM10, MYBL1, TGFBR3, PKMYT1, TGFB3, HBB, EVL, SH3BGRL, AK5, LMNB2, MKI67, APOBEC3B, CX3CR1, SNRPA1, CKS2, ASPN, SHCBP1, EPHX2, TDO2, RECQL4, FOS, RAD51AP1, ORC6, OIP5, FBN1, FMOD, THBS4, H2AZ1, MRPL13, NUTF2, BUB1B, CSE1L, RRM2, ADH1B, CXCL9, ECT2, H2AX, JPT1, KIFC1, COPZ2, LRP8, TXNRD1, FCGBP, FHL1, RAI2, GNG12, DIXDC1, KIF20A, PLK1, PTTG1, BIRC5, ADRA2A, COL14A1, USP18, CENPE, CCNA2, CCNE2, E2F1, CDC7, PCLAF, CCNE1, ALDH1A1, SCUBE2, RAD54B, ZBTB16, GPSM2, PIP, SFRP4, MAD2L1, CXCL14, MTDH, LIG1, BLM, CDC20, ADRM1, HMMR, CXCL11, IGFBP4, CKAP2, PLK4, CTSV, RMDN1, POP7, ELN, SETBP1, G6PD, GRP, LRRC17, GMNN, TK1, TACC3, FBLN1, NUDT1, SLC25A13, NAT1, TMC5, TBC1D31, CDC25B, MUC1, PDGFD, EXO1, DPP3, ELOC, DKC1, ITPR1, PIR, ASF1B, MATN3, STMN1, IGF2, CHEK1, FMO5, CENPA, GPR19, TIMELESS, KIF14, TPI1, IGF1, E2F8, CDCA3, TOP2A, AURKB, CCNB2, SEC14L2, GMPS, NOL11, KIF4A, COX7A1, VTCN1, ECM2, TRIP13, UBE2C, HMGB2, RAD21, EZH2, MCM7, AGO2, KIF11, LRP2, AZGP1, MTHFD2, TPX2, DONSON, PTDSS1, SLIT2, JAM2, ESPL1, ZFHX4, MTUS1, BUB1, MYH11, PBK, PCNA, HSPA14, SLC7A5, CCNB1, LHFPL6, PSMD14, CDCA8, DLX2, SQLE, TAF2, EIF4EBP1, POLA2, YWHAZ, DUSP4, CCT5, SPARCL1, S100A8, AARS1, OMD, POLQ, FOXM1, DPT, GAS6, PGR, PTPRT, ATAD2, FLRT2, AQP1, MCM4, LPL, XPOT, KNTC1, NUSAP1, GAS7, FADS2, ARMCX2, CRIM1, GCH1, CYBRD1, SPAG5, TMPO, SLC35B1, DHCR7, TROAP, PIMREG, PSMD3, CDC25A, RFC4, SPON1, ADAMDEC1, HMGB3, KIF13B, PRC1, FBXO5, MCM2, CDKN3, HELLS, FEN1, MCM5, TNS2, CXCL12, GTSE1, LRIG1, ZWINT, FBLN5, EBP, PLPP1, ABCA8, NEK2, CKS1B, RNASE4, NUP93, GJA1, FCER1A, PSMD2, MCM3, CDT1, MYBL2, MELK, STC2, TIMP4, NUP107, FRZB, PSMD7, PDZRN3, IDI1, MMP1, MTERF3, CTPS1, C7, ASNS, ASPM, VRK1, RNASEH2A, CDC6, NME1, TTK, GGH, CXCL10, POLR2K, KIF2C, PDGFRL, CAV1, SLC1A1

Column: 43856_2024_444_MOESM4_ESM.xlsx-3_Multigene_classifiers-Unnamed_1
Genes (16): AR, FARP1, GMPR2, EVL, ACADSB, LTBP3, ITCH, PTTG1, IFIT3, RABEP1, KCMF1, GALNS, ABAT, LRIG1, ARNT2, SCUBE2

Column: 43856_2024_444_MOESM4_ESM.xlsx-3_Multigene_classifiers-Unnamed_2
Genes (9): ITCH, DYSF, ITPR1, LTBP3, MKKS, LCN2, EHD1, LRIG1, MEAK7

Column: 43856_2024_444_MOESM4_ESM.xlsx-3_Multigene_classifiers-Unnamed_3
Genes (28): ITPR1, LRIG1, ABCD3, MAN2B2, TRIM29, USP15, PRKCA, KPNA1, ANKRA2, PSMB9, GZMB, STX18, ADM, KLHDC2, KLK6, AIM2, ATP1B3, SLC7A6, RABEP1, PGR, CKLF, TTLL1, CACNA1D, ABLIM3, CNOT1, CDC25B, TPBG, CSTB

Column: 43856_2024_444_MOESM5_ESM.xlsx-Upregulated_genes-Unnamed_1
Genes (99): HERC5, HCCS, EHD1, CTSC, STAC, PTTG1, ITCH, BCL11A, PDXK, GALNS, MYO10, CIT, CENPA, BTG3, TGFA, CDC25B, N4BP1, CORO1C, BCL2A1, GTSE1, ELF4, KPNA1, RARRES1, OAS2, CCNE1, FABP7, PITPNC1, KCMF1, PPP3R1, SIRPA, CPA4, TFEC, LAD1, CNOT1, MX2, SLC7A6, DYSF, USP15, CKLF, RSAD2, MMP12, DDX11, KCNN4, CEBPB, LRP8, SOX11, GBP1, UPP1, E2F3, IFIT3, PADI2, ALG6, CSTB, SOD2, RHOF, PLA2G7, CCR1, SLPI, IVNS1ABP, PSMB9, ACTR3, DEK, MEAK7, KYNU, TRIM29, XPO6, SRPK1, BLM, FOXC1, SLAMF8, ME2, TMSB10, VCAM1, GZMB, H4C2, IDE, ZC3HAV1, EML4, BIRC5, S100A8, KLK6, IFI30, AIM2, LBP, LAMP3, ATP1B3, ADAMDEC1, APOC1, DEPDC1, LCN2, PRKCA, TEX10, ADM, VGLL1, CBFB, S100A9, ATF4, KLK8, CXCL10

Column: 43856_2024_444_MOESM5_ESM.xlsx-Downregulated_genes-Unnamed_1
Genes (110): ECI2, SH3GLB2, GPD1L, VAV3, PGR, RUNX1, MACIR, SYT17, IRS1, UTP14C, FLNB, ITPR1, HSD17B4, ABAT, GLT8D1, PLK2, IMPDH2, LRIG1, PIGT, LRBA, ARNT2, TCEAL1, FARP1, ZNF516, KLHDC2, TBC1D9, MRTFB, CA12, IL6ST, CTDSPL, CACNA1D, HHAT, LETMD1, ELAPOR1, NME3, ESR1, IGFBP4, MLPH, GOLPH3L, SIAH2, CLSTN2, NDUFA10, NME5, LZTFL1, MAN2B2, MKKS, NINJ1, UNC119B, CIRBP, DCPH1, ACADSB, ADGRB2, ABCD3, STX18, SCUBE2, MREG, TCTN1, TMEM115, GMPR2, PIGH, SERPINA3, ABLIM3, FYCO1, NAT1, HSPA2, TBX3, ATP5MC2, BBS4, GATA3, XBP1, PISD, CAMLG, FOXA1, DNALI1, KDM4B, ZNF302, SEMA3C, TTLL1, PNPLA4, RBM47, HPN, DNAAF11, MAPT, FBP1, NME7, P4HTM, IFT140, ELOVL5, MRPS27, COQ4, LAMB2, BBS1, BECN1, CST3, DNAJC12, SLC39A6, AZGP1, AKAP9, XPA, TPBG, DNAJC16, ANKRA2, MYB, AR, RABEP1, SH3BP4, PFDN5, ZKSCAN1, LTBP3, EVL
